Paper: PMC4596574
Source: Rummagene, which extracts columns of genes from supplementary tables. Genes are given as human symbols even where the study used another organism, and not in the table's order.

Column: pone.0139769.s001.docx-0-Gene
Caption: DGF. Similar results were obtained when only recipients of a deceased donor were analysed (**S1 Table**)  Association of TLR single nucleotide polymorphism with delayed graft function in univariable logistic regression analysis in recipients of a deceased donor.(DOCX)  Click here for additional data file
Genes (7): TLR1, TLR2, TLR4, TLR5, TLR6, TLR7, TLR8
